Paper: PMC8762242
Source: Rummagene, which extracts columns of genes from supplementary tables. Genes are given as human symbols even where the study used another organism, and not in the table's order.

Column: Table2.XLS-Sheet1-Supplementary_Table_3_The_intersection_genes_predicting_the_overall_survival_of_COAD_n_487
Caption: Click here for additional data file
Genes (38): AOC3, ARL4C, BST2, CALB2, CHRDL1, CNN1, COL6A2, CPA3, CRIP2, CRYAB, CXCL8, DAPK1, FABP4, FLNA, HSD17B14, LAYN, LMOD1, LRRC32, MAFB, MFGE8, MGP, MMP1, MMP12, MYL9, PDGFRB, PDLIM4, PRELP, SERPING1, SFRP2, SIGLEC1, SRPX, TMEM204, TSC22D3, TSPAN11, TUBB6, VIM, WWTR1, ZNF385A
